Source: Rummagene, which extracts columns of genes from supplementary tables. Genes are given as human symbols even where the study used another organism, and not in the table's order.

Genes (6): C12orf57 TBL1XR1 C6 NUCLEOLIN C2 C4A
Column: pone.0279237.s002.pdf-1-C12
Caption: based on completed mtDNA sequences of patients and controls are shown in S1 and **S2**  Phylogenetic tree based on complete mtDNA sequencing from 24 healthy controls.The haplogroups and corresponding variants are represented. The blue coloring represents local private mutations while the red coloring represents global private mutations.(PDF)  Click here for additional data file

Paper: PMC9762579
